Gene lists read by software from the paper's tables and supplementary files (Rummagene). Names were converted to human gene symbols, whatever the organism studied; row order is not kept.

Genes (13): ACTB, CCNA1, CDK2, CDK4, CEBPA, FABP4, IGF1, MAPK1, MAPK3, MAPK8, MAPK9, PCNA, PPARG
Column: KADI_13_2365211.nxml-Table_2-Name

Paper: PMC11174058
